Source: Rummagene, which extracts columns of genes from supplementary tables. Genes are given as human symbols even where the study used another organism, and not in the table's order.

Genes (29): NCOA2, E2F1, PGR, ESR2, PTPN6, STAT1, BCL2L1, TP53, CDK2, CDK1, CCNB1, ERBB2, BIRC5, GJA1, PRKCD, PTPN11, CAV1, TLR4, HDAC2, PIK3CD, MAPK3, EGFR, CCNA1, MYC, RELA, ESR1, PRKCZ, MAPK1, CCND1
Column: medi-104-e46030.nxml-Table_2-Target

Genes (70): CHUK, CD40LG, NR1I2, CCR1, STAT1, IL2, EGFR, BIRC5, IL1A, ESR1, PGR, IRF1, GJA1, CASP8, CCNA1, ALK, PRKCZ, HDAC2, CDC25B, NQO1, RELA, PIK3CG, HTR2A, KIF11, PTPN2, TNNC1, CYP2C19, PLAT, DRD1, CYP2A6, PIK3CD, CDC25A, HTR2C, ESR2, CYP19A1, CCND1, NGFR, CTBP2, GAPDH, CYP51A1, FLT3, IFNG, PTPN6, ERBB2, CHEK1, KMT5A, NCOA2, CCNB1, CYP2C9, CCNB2, CYP2B6, INSR, CDK2, PRKCH, ALB, MYC, E2F1, PTPN11, NR1I3, MAPK1, PPARA, CDK1, CAV1, MAPK3, BCL2L1, ELANE, RXRA, ADRB1, PRKCD, FABP1
Column: medi-104-e46030-s001.xlsx-Table_S1_PPI_target_interactio-node1

Genes (70): PIK3CG, SLC6A3, SLPI, NR1I3, CYP2B6, IL4, CHEK1, CYP2C19, PIK3CD, STAT1, RXRB, TNNT2, GSTM2, RORC, PGR, NCOA2, FGF2, PTPN6, IL2, SHBG, CDK1, CDC25A, CDK2, RXRA, POR, PPARA, CDC25B, PRKCZ, HDAC2, RELA, PRKCD, GJA1, MAPK1, E2F2, MYC, MAPK3, CHUK, SQLE, SLC6A4, LDHA, CRP, RASSF1, MPO, IL1A, CXCL11, E2F1, SERPINE1, TYK2, CTSD, ERBB2, ESR2, TLR4, ADRB2, CASP8, KIF11, TRPV4, MKNK2, CYP2C9, SULT1E1, IFNG, TOP2A, ESR1, GAPDH, CCNB2, CCNB1, HTR2C, PTPN11, EGFR, TP53, IRF1
Column: medi-104-e46030-s001.xlsx-Table_S1_PPI_target_interactio-node2

Paper: PMC12643774
